Paper: PMC9526507
Gene lists read by software from the paper's tables and supplementary files (Rummagene). Names were converted to human gene symbols, whatever the organism studied; row order is not kept.

Column: bctt-14-291.nxml--New_Target
Caption: emergence of many new potential targets for BC treatment have emerged favoring BC therapy [**Table 4**]  Potential New Targets for Breast Cancer Treatment Linked to NotchCBFBASPHNSD3DTX1USP9xNrf2GIT1MCUR1
Genes (6): ASPH, CBFB, DTX1, GIT1, MCUR1, NSD3
